Gene lists read by software from the paper's tables and supplementary files (Rummagene). Names were converted to human gene symbols, whatever the organism studied; row order is not kept.

Genes (5): DCD, H1-2, H1-3, H1-4, RBM17
Column: 13046_2021_2024_MOESM1_ESM.docx-1-Gene_Name
Caption: the results of tRFs&tiRNA-Seq data, we investigated the expression levels of above tRFs&tiRNAs in 9**1**  Additional file 1

Paper: PMC8256553
